Paper: PMC3659435
Gene lists read by software from the paper's tables and supplementary files (Rummagene). Names were converted to human gene symbols, whatever the organism studied; row order is not kept.

Column: 121956.f1.docx-0-Gene
Caption: List of Real-time PCR primers used in this study  Click here for additional data file
Genes (6): BCL6, CCL2, ICAM1, IL1B, MMP9, SELE
